Paper: PMC6104105
Gene lists read by software from the paper's tables and supplementary files (Rummagene). Names were converted to human gene symbols, whatever the organism studied; row order is not kept.

Column: JCSM-9-715-s003.xlsx-Sheet1-gene_name
Caption: targets detected significant changes between DMD patients and healthy controls (Figure 1A and Table **S3**)  Table S3. List of the 285 proteins differentially represented between DMD patients and healthy controls  Click here for additional data file
Genes (261): A2M, ACAN, ADAM12, ADAMTS13, ADSL, AGER, AK1, AKR1A1, AKR7A2, AKT2, ALCAM, ALDOA, ANGPT1, ANP32B, ANXA2, ANXA5, APOB, APOE, APOM, ARG1, ARPP19, B2M, BCAM, BCL2L2, BMP6, BOC, BTK, C1QBP, C3, C5, CA3, CA9, CADM1, CAMK1, CAMK2A, CAMK2B, CAMK2D, CCDC80, CCL15, CCN2, CD109, CD200, CD33, CD55, CD59, CD86, CDH5, CFC1, CHGA, CHST15, CKB, CKM, CLIC1, CLU, CNTFR, CRK, CRYZL1, CSF1, CSF3, CSK, CSRP3, CST1, CST2, CTSA, CTSF, CXCL1, CXCL12, CXCL13, CYCS, DNAJB1, DSC2, DYNLRB1, EEF1B2, EFNA3, EFNA4, EFNA5, EFNB2, EGF, EGFR, EIF4A3, EIF4H, EIF5, EIF5A, ENG, ENTPD5, EPB41, ERP29, ESD, F3, F5, F9, FABP3, FAM107B, FAP, FCER2, FCRL3, FGF18, FGF2, FGF7, FGG, FGR, FN1, FTCD, GAPDH, GCG, GCKR, GDF2, GDF5, GOT1, GPC6, GPD1, GPI, GPT, GRK2, H2AC25, H2BC21, H3C1, HEMK2, HMGN1, HSP90AB1, HSPB1, IDE, IDUA, IFNA10, IFNG, IGFBP2, IGFBP3, IGFBP4, IGFBP5, IL10RA, IL17RC, IL18BP, IL1R1, IL2, IL27RA, IL6ST, ING1, INSR, ITIH4, KEAP1, KIF23, KIR3DS1, KPNB1, KRAS, LCMT1, LCORL, LDHB, LILRB1, LILRB2, LPO, LTA4H, LY9, LYN, MAP2K4, MAPK1, MAPK11, MAPK12, MAPK14, MAPK3, MAPK8, MAPKAPK2, MAPT, MB, MDH1, MDK, METAP2, MMP12, MMP3, MRC1, MUC1, MYBPC1, NAPA, NCK1, NCR1, NPPB, NTRK2, NTRK3, NUDCD3, PA2G4, PDCD1LG2, PDE4D, PDIA3, PDPK1, PDXK, PEBP1, PFDN5, PGD, PIANP, PKM, PLA2G1B, PLA2G2A, PLG, POMC, PPIA, PPID, PRDX1, PRDX6, PRKCI, PRKCQ, PROS1, PRSS1, PSME3, PSPN, RAC1, RAD51, RAN, REN, RET, ROBO2, RPS3, RPS6KA3, RPS6KA5, RPSA, SBDS, SCGB2A1, SELL, SERPINA5, SERPING1, SFRP1, SGTA, SHH, SIRT2, SLAMF6, SMAD2, SNAP25, SNRPF, SOD2, SORCS2, SOST, SPHK1, SPOCK1, SRC, SSRP1, SST, STAT3, STIP1, STUB1, TAGLN2, TBK1, TFF1, THBS2, TIMP3, TKT, TLR2, TNFRSF17, TNFRSF9, TNFSF13B, TNNI2, TNNI3, TP53, TPI1, TPT1, TSLP, TXNDC12, UCHL1, VEGFD, VIP, VTA1, VWF, WNK3, YWHAZ

Column: JCSM-9-715.nxml--Gene_ID
Caption: be affected by dystrophin presence or dystrophin reintroduction in DMD patients, we considered the **2**  List of proteins differentially represented in sera of BMD patients compared with healthy controls. The table also shows whether the directional change is in line with the observations in DMD patientsCA3TNNI2GDF11 MSTNPGDMYBPC1MAPK12MBCKB CKMCKMGPTCD200ALDOAMDK
Genes (33): ACAN, ANP32B, BCAM, CA3, CADM1, CAMK2A, CAMK2D, CD109, CD55, CD86, CDH5, CKM, FABP3, FAP, FCER2, GAPDH, GPI, GPT, LDHB, MAPK12, MB, MDH1, NTRK2, NTRK3, PLA2G2A, PSPN, RET, ROBO2, TKT, TNFRSF17, TNNI2, TNNI3, TPT1

Column: JCSM-9-715.nxml--Gene_name
Genes (11): ALDOA, CA3, CD200, CKM, GPT, MAPK12, MB, MDK, MYBPC1, PGD, TNNI2

Column: JCSM-9-715-s006.xlsx-Sheet1-Gene_ID
Caption: 2, and four of them with hazard ratio below 0.5 (Figure 4F and Table **S6**)  Table S6. List of proteins identified to be associated with an increased risk of wheelchair dependency. The association was not significant after multiple testing correction  Click here for additional data file
Genes (34): AGRP, ANG, CFI, CPB1, EHF, EVL, FGFR3, FJX1, GALNT16, GHR, HS3ST3B1, HSP90B1, HSPA1L, HTATIP2, INS, LGALS4, LYZ, MMP7, MUC1, NLGN1, NPDC1, NR3C2, PAPPA, PCDHGA8, PRKCSH, QSOX2, RARRES2, RFFL, SCN2B, SIT1, SUN3, TNFRSF10B, VWA1, ZG16

Column: JCSM-9-715-s005.xlsx-Sheet1-Gene_name
Caption: CKM. The estimated changes per year for each individual protein are listed in Table **S5**  Table S5. List of proteins affected over time in the longitudinal proteomic comparison. Estimated changes per year and adjusted P‐values are provided  Click here for additional data file
Genes (411): A4GALT, ABCC6, ACYP2, ADA2, ADAM11, ADAM12, ADH5, ADSS1, AGT, AKR1B1, AKT1, ALDOA, ANXA2, APBB1, APCS, APOE, APOH, ARFIP2, ARHGEF10, ARL11, ASPN, ATF6, ATP1B2, ATP5PF, B3GAT3, B3GNT8, B4GALT2, BAG3, BCAN, BCL10, BGN, BID, BIN1, BLK, BMP6, BMP7, BOC, BPIFA2, BST1, BTD, C11orf68, C1QTNF3, C3, C5, CA11, CA3, CA5A, CACNA2D3, CADM1, CAMK2A, CAMK2B, CAMK2D, CANT1, CAPN1, CAPN3, CBLN4, CCDC80, CCL21, CCL28, CD109, CD36, CD93, CDC25B, CDH5, CDON, CELA2A, CHAD, CHCHD10, CHL1, CHRDL1, CHRDL2, CHST15, CIAO2A, CIRBP, CKAP2, CKB, CKM, CLEC4M, CLGN, CLIC4, CLIC5, CNDP1, CNOT9, CNTFR, CNTN1, CNTN4, CNTNAP2, COL11A2, COL15A1, COL1A1, COL28A1, COL6A3, COLEC12, COMMD7, COMP, CPM, CPN2, CRISPLD2, CROT, CRTAC1, CRTAM, CSRP2, CSRP3, CTRB2, CTSO, CXCL12, CYTL1, DCTPP1, DES, DLD, DLK1, DMKN, DNAJC10, DNAJC18, DNASE1L2, DPY30, DPYSL3, DUSP28, DYNLT3, ECH1, EDA, EFNA2, EHBP1, EHMT2, EMILIN3, ENDOU, ENPP5, EPHA10, EPHB2, EPHB6, EPYC, ERP29, ETS2, EWSR1, EZR, FABP4, FABP5, FAM163A, FAM171B, FAP, FBP2, FCER2, FCMR, FCN1, FCRL1, FCRL4, FGF7, FGFR1, FGG, FKBP7, FLII, FLNA, FLRT2, FLT3LG, FRK, FRZB, FTH1, FXR1, G3BP2, GDF11, GDF9, GHR, GLRX2, GNAI3, GPD1, GPI, GPNMB, GPT, GRPEL1, GSN, GZMK, HCAR2, HEMK2, HIBCH, HPGDS, HSP90AA1, HSP90AB1, HSP90B1, HSPA1A, HSPB1, HTRA2, IBSP, ICAM5, ICOSLG, IDS, IGDCC4, IGF1R, IGLL1, IL17RA, IL19, IL1A, IL1R1, IL1RAPL2, IL22RA2, ILF2, ILF3, INSL6, INSR, ITIH3, JAML, KEAP1, KIAA1549L, KIT, KLHL13, KREMEN1, KRT17, L1CAM, LAD1, LAMTOR3, LANCL1, LDHA, LDHB, LDOC1, LEP, LGALS7, LGMN, LIFR, LIPA, LIPN, LRFN2, LRP1, LRP1B, LRPPRC, LRRC15, LRRC4C, LRRTM2, LRTM1, LSAMP, LST1, LTA, LUM, LY9, MAP1LC3B, MAPK12, MAPK14, MATN4, MDH1, MDH2, MET, METAP2, MFAP5, MICB, MMP2, MMRN2, MPST, MRAP, MRC2, MRPL34, MTIF3, MXRA8, MYBPC1, MYG1, MYOM2, MYOM3, NAMPT, NCAM2, NCR1, NDST1, NDUFV2, NEGR1, NEO1, NOTCH1, NPNT, NPTN, NPW, NRCAM, NRN1, NRP1, NRP2, NT5C, NTRK2, NUDCD3, NUDT16L1, NUP210, NXPH3, NXT1, OCRL, ODC1, OLFML3, OMD, PABPC3, PABPC4, PAM, PAXIP1, PCDHGB1, PCOLCE, PCOLCE2, PCSK1, PDLIM4, PEAR1, PELO, PENK, PEX14, PFN2, PGLYRP2, PGM1, PIK3CA, PIN4, PKM, PLA2G2A, PLAT, PLAU, PLXNC1, POMGNT2, POSTN, PPP2R5A, PPP3CA, PRDX3, PRKAR1B, PRSS2, PRSS3, PSAPL1, PSG11, PSMA2, PSMA7, PSMB1, PSMB5, PTN, PTP4A2, PTPN11, PTPRD, PUF60, RAD23B, RANBP3, RBFOX2, RBP4, RCN1, RGMB, RIGI, RNF215, ROBO1, ROBO2, ROR1, RPIA, RRM2B, RSPO3, RTN4, SCGN, SDHAF2, SELE, SELPLG, SEMA3G, SEMA6C, SEMG2, SEPHS1, SERPINA10, SERPINA7, SERPIND1, SERPING1, SFRP1, SHBG, SIGLEC12, SIRPB1, SLC27A2, SLC5A8, SLC6A9, SLITRK5, SMAD1, SMAD4, SNRPF, SOCS3, SOST, SPTAN1, ST6GALNAC3, STAR, STAU2, STUB1, SWAP70, TBXAS1, TEAD3, TESC, TFF3, TGFBR3, THBS3, THBS4, TIMP4, TLL1, TLN2, TMEM132A, TMEM132B, TMEM132C, TMEM132D, TNFRSF21, TNNI2, TNNI3, TNNT2, TNXB, TOR1AIP1, TPM3, TPPP2, TREML2, TST, TTN, TXNDC15, TXNRD1, UBXN4, UGP2, UGT1A6, UNC5D, USP25, VCAM1, VSIG2, WARS1, XXYLT1, YWHAB, YWHAG, YWHAZ, ZBTB33, ZG16, ZNF18, ZNF410
